Gene lists read by software from the paper's tables and supplementary files (Rummagene). Names were converted to human gene symbols, whatever the organism studied; row order is not kept.

Genes (1756): A3GALT2, AADACL3, ABCA13, ABCA7, ABHD5, ABI3, ABTB1, ACAP1, ACOD1, ACOT12, ACP3, ACRBP, ACSL1, ACSM2A, ADA2, ADAM19, ADAM8, ADCY7, ADGRE1, ADGRE2, ADGRE3, ADGRE5, ADGRG3, ADGRG5, ADH4, ADIPOR1, ADORA2A, AFM, AGFG1, AGO2, AGRP, AGTPBP1, AGTRAP, AGXT, AHSG, AHSP, AIF1, AIM2, AKNA, AKR1C4, AKR1D1, ALB, ALDH3B1, ALOX15, ALOX5, ALOX5AP, ALPI, ALPK1, ALPL, ALPP, AMPD2, AMTN, AMY1A, ANKRD13D, ANKRD22, ANKRD30A, ANKRD34B, ANKRD44, ANKRD55, ANPEP, ANXA2R, ANXA3, AOAH, AP5B1, APBB1IP, APMAP, APOA2, APOA4, APOA5, APOBEC1, APOBEC3A, APOBEC3B, APOBEC3D, APOBEC3G, APOBEC3H, APOBR, APOC3, APOC4, APOF, APOH, AQP10, AQP2, AQP9, ARAP1, AREG, ARG1, ARHGAP15, ARHGAP25, ARHGAP26, ARHGAP27, ARHGAP30, ARHGAP45, ARHGAP9, ARHGDIB, ARHGEF1, ARID3A, ARID3B, ARID5A, ARL11, ARL4C, ARMH1, ARMH2, ARPC1B, ARPC2, ARPC3, ARPC4, ARPC5, ARRB2, ARRDC5, ASCL2, ASCL3, ASF1B, ASGR1, ASGR2, ASTL, ATG16L2, ATOSB, ATP11B, ATP2A3, ATP4B, ATP6V0B, ATP6V0D1, ATP6V0D2, ATP6V0E1, ATP6V1B2, ATP6V1G3, AVP, AZU1, B2M, B3GNT8, B9D2, BAAT, BASP1, BATF, BAZ1A, BCL2A1, BCL3, BCL6, BEST1, BID, BIN2, BLK, BPGM, BPI, BPIFA1, BPIFB1, BPIFB2, BPIFB4, BPIFB6, BSND, BST1, BSX, BTLA, BTN1A1, BTN3A1, BTN3A2, BTNL3, BTNL8, C10orf105, C11orf21, C16orf54, C19orf38, C19orf84, C1orf162, C3AR1, C3orf62, C5AR1, C5AR2, C5orf58, C6orf58, C9, CA1, CA4, CABP5, CACNA2D4, CALCA, CALHM4, CALHM6, CAMP, CAP1, CAPG, CAPZA1, CARD11, CARD16, CARD19, CARD6, CARD8, CARD9, CASP1, CASP10, CASP4, CASP5, CASP8, CASS4, CATIP, CATSPER1, CBL, CCDC17, CCDC88B, CCDC88C, CCL1, CCL25, CCNA1, CCND3, CCNDBP1, CCNJL, CCR1, CCR2, CCR3, CCR4, CCR5, CCR6, CCR7, CCR8, CCR9, CCRL2, CD101, CD14, CD160, CD163, CD180, CD19, CD1C, CD1D, CD2, CD226, CD244, CD247, CD27, CD28, CD300A, CD300C, CD300E, CD300LB, CD300LD, CD300LF, CD33, CD37, CD3D, CD3E, CD3G, CD4, CD44, CD48, CD5, CD52, CD53, CD55, CD5L, CD6, CD68, CD69, CD7, CD70, CD72, CD79A, CD79B, CD82, CD84, CD86, CD8A, CD8B, CD96, CDA, CDC42SE1, CDH16, CDKN2D, CEACAM1, CEACAM18, CEACAM21, CEACAM3, CEACAM4, CEACAM8, CEBPB, CEBPE, CELA1, CELF2, CEP19, CERKL, CFAP45, CFAP92, CFHR3, CFHR4, CFHR5, CGA, CGAS, CGB3, CHIA, CHIT1, CHST11, CHST13, CHST15, CIB3, CIDEB, CKLF, CLC, CLDN9, CLEC12A, CLEC12B, CLEC17A, CLEC1B, CLEC2D, CLEC4A, CLEC4C, CLEC4D, CLEC4E, CLEC5A, CLEC6A, CLEC7A, CLIC1, CLPSL1, CLRN1, CMTM1, CMTM2, CMTM6, CMTM7, CNN2, CNPY3, CNR2, CNTNAP3, CORO1A, CORO7, COTL1, CPD, CPN1, CPPED1, CPVL, CR1, CR1L, CR2, CREB5, CRH, CRISP3, CRLF3, CRP, CRYAA, CSF2, CSF2RB, CSF3R, CSGALNACT2, CSH1, CSH2, CSHL1, CSK, CSN1S1, CSN2, CSN3, CSNK1A1L, CSRNP1, CST1, CST4, CST7, CST9, CTBS, CTLA4, CTSG, CTSS, CTSW, CX3CR1, CXCL16, CXCL8, CXCR1, CXCR2, CXCR4, CXCR5, CXCR6, CYB5R4, CYBA, CYBC1, CYP11B2, CYP1A2, CYP2A6, CYP2A7, CYP2B6, CYP2C8, CYP3A4, CYP3A7, CYP4F3, CYP7A1, CYRIB, CYSTM1, CYTH4, CYTIP, DAPP1, DBH, DBNL, DCAF12, DDX60L, DEDD2, DEF6, DEFA1, DEFA1B, DEFA3, DEFA4, DEFA5, DEFA6, DEFB104B, DEFB129, DEFB4A, DEFB4B, DENND1C, DENND2D, DENND3, DGAT2, DHRS13, DHRS2, DHRS9, DHX34, DNAH17, DNAJB1, DNMT3L, DNTT, DOCK2, DOCK5, DOCK8, DOK1, DOK2, DOK3, DPEP2, DPEP3, DPPA3, DPYD, DRAXIN, DSG4, DTHD1, DUSP2, DYSF, DYTN, E2F2, EDDM3A, EDDM3B, EFCAB8, EFHD2, EHD1, ELANE, ELL, EMB, EMILIN2, EMP3, EOMES, EPB42, EPX, EPYC, ERVV-2, EVI2A, EVI2B, F13B, F5, FABP2, FABP6, FABP9, FAM151A, FAM209A, FAM209B, FAM53C, FAM78A, FAR2, FASLG, FBXL13, FBXL5, FBXO7, FCAMR, FCAR, FCER1G, FCER2, FCGR1A, FCGR2A, FCGR2B, FCGR3A, FCGR3B, FCGRT, FCHO1, FCMR, FCN1, FCRL1, FCRL2, FCRL3, FCRL4, FCRL5, FCRL6, FCRLA, FDCSP, FERMT3, FES, FFAR2, FFAR3, FGA, FGB, FGD2, FGD3, FGF19, FGF21, FGF23, FGFBP2, FGG, FGR, FKBP8, FLI1, FLOT1, FLOT2, FLT3, FMNL1, FOLR3, FOXB2, FPR1, FPR2, FRAT1, FRAT2, FSHB, FTL, FUT7, FXYD2, FXYD4, FXYD5, FYB1, G0S2, G6PC1, GALNT14, GAPT, GAST, GBGT1, GBP2, GBP5, GBP7, GC, GCA, GCM1, GCM2, GCNT7, GFI1, GFI1B, GGT1, GH1, GH2, GHRH, GHRHR, GHRL, GHSR, GIMAP1, GIMAP2, GIMAP4, GIMD1, GIP, GKN1, GKN2, GLIPR1, GLIPR2, GLT1D1, GMFG, GMIP, GNA15, GNAI2, GNAT2, GNB2, GNG2, GNGT2, GNLY, GP1BA, GP5, GP9, GPAT3, GPBAR1, GPR132, GPR141, GPR15, GPR152, GPR160, GPR171, GPR18, GPR183, GPR25, GPR42, GPR65, GPR84, GPRC5D, GPSM3, GRAMD1A, GRAP, GRAP2, GRB2, GRINA, GRK2, GRK6, GRN, GRXCR1, GSX1, GTPBP1, GYG1, GYPA, GYPB, GYPC, GZMA, GZMB, GZMH, GZMK, GZMM, H1-2, H1-3, H1-4, H1-5, H1-6, H2AC13, H2AC20, H2AC21, H2AC6, H2BC11, H2BC12, H2BC13, H2BC18, H2BC21, H2BC4, H3-3A, H3C12, H3C13, H3C4, HACD4, HAL, HAO1, HAUS4, HAVCR1, HAVCR2, HBA1, HBA2, HBB, HBD, HBE1, HBG1, HBG2, HBM, HBQ1, HBZ, HCAR2, HCAR3, HCK, HCLS1, HCRT, HCST, HELZ2, HEMGN, HHEX, HILPDA, HK2, HK3, HLA-A, HLA-B, HLA-C, HLA-DOB, HLA-DQB1, HLA-DRA, HLA-E, HLA-F, HLA-G, HLX, HMGB2, HMOX1, HMX2, HP, HPGD, HPSE, HRG, HRH2, HRH4, HS3ST3B1, HSD17B11, HSD3B2, HSH2D, HSPA1A, HSPA6, HTN1, HTN3, HTR3C, HVCN1, IAPP, ICAM3, ICOS, IFI30, IFIT1B, IFIT2, IFITM1, IFITM2, IFITM5, IFNA14, IFNAR2, IFNG, IFNGR1, IFNGR2, IFNK, IFNL1, IGFBP1, IGFLR1, IGLL1, IGLL5, IGSF6, IKZF1, IKZF3, IL10, IL10RA, IL10RB, IL12RB1, IL12RB2, IL16, IL17A, IL17C, IL17RA, IL18R1, IL18RAP, IL19, IL1B, IL1R2, IL1RAP, IL1RN, IL20, IL21R, IL24, IL27, IL27RA, IL2RA, IL2RB, IL32, IL40, IL4R, IL5RA, IL6R, IL7R, IMPDH1, INKA2, INPP5D, INS, INSL3, IRAG2, IRAK3, IRF1, IRF2, IRF5, IRF7, IRF8, IRGM, ISG20, ITGA2B, ITGA4, ITGAD, ITGAL, ITGAM, ITGAX, ITGB2, ITGB7, ITK, ITM2B, ITPRIP, IVNS1ABP, JAK3, JAML, JPT1, KCNA3, KCNAB2, KCNE1, KCNE3, KCNG2, KCNH7, KCNJ1, KCNJ15, KCNJ2, KDM6B, KEL, KIAA0040, KIF21B, KIR2DL1, KIR2DL3, KIR2DL4, KIR3DL1, KIR3DL2, KIR3DL3, KISS1, KLF1, KLF2, KLHDC7B, KLHL6, KLK2, KLK3, KLK4, KLRB1, KLRC1, KLRC2, KLRC3, KLRC4, KLRD1, KLRF1, KLRG1, KLRK1, KRT23, KRT24, KRT25, KRT26, KRT27, KRT28, KRT3, KRT31, KRT32, KRT33A, KRT33B, KRT34, KRT35, KRT37, KRT38, KRT39, KRT71, KRT72, KRT73, KRT74, KRT76, KRT81, KRT82, KRT83, KRT84, KRT85, KRT86, KRTAP1-1, KRTAP1-3, KRTAP1-4, KRTAP1-5, KRTAP10-1, KRTAP10-10, KRTAP10-11, KRTAP10-12, KRTAP10-2, KRTAP10-3, KRTAP10-4, KRTAP10-5, KRTAP10-6, KRTAP10-8, KRTAP10-9, KRTAP11-1, KRTAP12-1, KRTAP12-2, KRTAP12-3, KRTAP12-4, KRTAP13-1, KRTAP13-2, KRTAP16-1, KRTAP17-1, KRTAP19-1, KRTAP19-3, KRTAP19-4, KRTAP19-5, KRTAP19-6, KRTAP19-7, KRTAP2-1, KRTAP2-2, KRTAP2-3, KRTAP2-4, KRTAP20-1, KRTAP20-2, KRTAP21-1, KRTAP21-2, KRTAP23-1, KRTAP24-1, KRTAP26-1, KRTAP29-1, KRTAP3-1, KRTAP3-2, KRTAP3-3, KRTAP4-1, KRTAP4-11, KRTAP4-12, KRTAP4-2, KRTAP4-3, KRTAP4-4, KRTAP4-5, KRTAP4-6, KRTAP4-7, KRTAP4-8, KRTAP4-9, KRTAP5-11, KRTAP5-3, KRTAP5-4, KRTAP5-5, KRTAP5-6, KRTAP5-8, KRTAP6-1, KRTAP8-1, KRTAP9-1, KRTAP9-2, KRTAP9-3, KRTAP9-4, KRTAP9-6, KRTAP9-7, KRTAP9-8, KRTAP9-9, KYNU, LACRT, LAG3, LAIR1, LAIR2, LALBA, LAPTM5, LAT, LAT2, LAX1, LBR, LCE3A, LCE3C, LCK, LCN1, LCN2, LCP1, LCP2, LCT, LDLRAD1, LECT2, LEF1, LEUTX, LFNG, LGALS14, LGALS2, LGALS9, LGALS9B, LGALS9C, LHB, LHX3, LILRA1, LILRA2, LILRA4, LILRA5, LILRA6, LILRB1, LILRB2, LILRB3, LILRB4, LIM2, LIMD2, LIMK2, LIN7A, LINGO3, LIPN, LITAF, LMNB1, LOXHD1, LPAR2, LPCAT1, LPCAT2, LPO, LPXN, LRCH4, LRFN1, LRG1, LRP10, LRRC25, LRRC4, LRRK2, LSMEM1, LSP1, LST1, LTA, LTA4H, LTB, LTB4R, LTF, LY6G6D, LY6G6F, LY86, LY9, LY96, LYL1, LYN, LYZ, MAK, MANSC1, MAP1LC3B2, MAP2K3, MAP2K6, MAP3K3, MAP4K1, MAPK14, MARCO, MAST3, MATK, MBL2, MBOAT7, MC2R, MC3R, MCCD1, MCEMP1, MCL1, MCTP2, MEFV, MEGF9, MEI1, MEP1A, MEP1B, METTL9, MFNG, MFRP, MFSD2B, MGAM, MGAM2, MICAL1, MICB, MINDY4B, MIOX, MKNK1, MLKL, MLN, MMP1, MMP10, MMP13, MMP25, MMP26, MMP8, MMP9, MNDA, MOB3A, MPEG1, MPIG6B, MPO, MPZL3, MROH6, MS4A1, MS4A10, MS4A12, MS4A3, MS4A4A, MS4A6A, MSRB1, MT1B, MTARC1, MTHFS, MTMR3, MUC17, MUC19, MUC22, MUC5AC, MUC5B, MUC7, MUCL3, MX2, MXD1, MXD3, MYBL1, MYBL2, MYBPH, MYD88, MYH4, MYH8, MYL10, MYO1F, MYO1G, MZB1, NABP1, NADK, NAIP, NAMPT, NARF, NAT8, NBEAL2, NCF1, NCF2, NCF4, NCKAP1L, NCR1, NCR3, NFAM1, NFE2, NFIL3, NFKBID, NHERF1, NIBAN1, NIBAN3, NINJ1, NINJ2, NKG7, NLRC4, NLRC5, NLRP12, NLRP13, NLRP3, NLRP5, NLRP6, NLRP7, NME8, NMI, NMS, NMUR1, NOD2, NPAS4, NPHS2, NPL, NPVF, NQO2, NRBF2, NRROS, NSUN7, NT5DC4, NTNG2, NTSR1, NUAK2, NUMB, NUP210, OAS1, OAS2, OASL, OAZ1, ODAM, OLAH, OLFM4, OOSP4B, OPRL1, OPRPN, OR10G2, OR10G3, OR10H3, OR10P1, OR10Z1, OR13A1, OR1M1, OR2B11, OR2B2, OR2B6, OR2T10, OR2T2, OR2T27, OR2T29, OR2T3, OR2T34, OR2T35, OR2T5, OR2W3, OR4A15, OR4C15, OR4C3, OR4C6, OR4D2, OR4K15, OR4K2, OR4K5, OR4L1, OR4X2, OR51A4, OR51D1, OR52A1, OR52A5, OR52B2, OR52B4, OR52E6, OR52E8, OR52K1, OR52K2, OR52L1, OR52W1, OR56A4, OR5AN1, OR5AP2, OR5D18, OR5H1, OR5M3, OR5M8, OR5T3, OR6C2, OR6C4, OR6K3, OR6K6, OR6N1, OR6N2, OR7A10, OR8H2, OR8H3, OR8J1, OR8K1, OR8U1, OR9A4, OR9G1, ORAI2, ORM1, ORM2, OSBP2, OSCAR, OSM, OSTF1, OTP, OTULINL, OXER1, OXT, P2RX1, P2RX5, P2RY13, PADI2, PADI4, PAEP, PAG1, PARP15, PARP8, PARP9, PARVG, PATE1, PATE3, PATE4, PATL2, PAX2, PAX5, PCED1B, PDCD1, PDE6G, PDE6H, PDZK1IP1, PEAK3, PELI1, PF4, PF4V1, PFKFB2, PFKFB3, PFKFB4, PFN1, PGA3, PGA4, PGA5, PGAP6, PGD, PGGHG, PGLYRP1, PGS1, PHC2, PHF21A, PHOSPHO1, PI3, PIK3AP1, PIK3CD, PIK3CG, PIK3R5, PILRA, PIM1, PIP, PLA2G2E, PLAC8, PLAUR, PLB1, PLBD1, PLCB2, PLCG2, PLEK, PLEKHO2, PLG, PLIN2, PLK3, PLXNC1, PMCH, PNPLA1, POMC, POTEG, POU1F1, POU2AF1, POU2F2, PPBP, PPCDC, PPM1F, PPM1M, PPM1N, PPP1R18, PPP1R3B, PPP1R3D, PPP4C, PPT1, PPY, PRAM1, PRAMEF10, PRAMEF4, PRAMEF7, PRB3, PRDM1, PREX1, PRF1, PRG2, PRG3, PRH2, PRKCB, PRKCD, PRKD2, PRL, PRLH, PRMT2IP, PRODH2, PROK2, PRR13, PRR27, PRR4, PRR9, PRSS33, PRSS57, PRTN3, PSD4, PSG6, PSMB10, PSMB8, PSMB9, PSTPIP1, PSTPIP2, PTAFR, PTCRA, PTGDR, PTGER2, PTGS2, PTH, PTK2B, PTPN22, PTPN6, PTPN7, PTPRC, PTPRCAP, PTPRE, PTPRJ, PXN, PYCARD, PYGL, PYHIN1, QPCT, QTGAL, R3HDM4, RAB11FIP1, RAB19, RAB20, RAB24, RAB27A, RAB32, RAB37, RAB3D, RAB43, RAB44, RAB5IF, RAB8B, RAC2, RALB, RARA, RASAL3, RASGRP2, RASGRP4, RASSF2, RAX, RBM38, RBP2, RCSD1, RCVRN, REG3A, REG3G, REG4, RELT, REM2, REN, RESF1, RETN, RFLNB, RFPL4A, RFPL4AL1, RGL4, RGS14, RGS18, RGS19, RGS2, RHAG, RHBDF2, RHCE, RHD, RHOG, RHOH, RILPL2, RIN3, RINL, RIPK3, RIPOR2, RLN1, RLN3, RNASE2, RNASE3, RNASE6, RNASE8, RNASET2, RNF10, RNF144B, RNF149, RNF166, RNF175, RNF24, ROPN1L, RPS17, RPS6KA1, RUBCNL, RUFY4, RUNX3, RXFP3, S100A11, S100A12, S100A4, S100A7A, S100A8, S100A9, S100P, S100Z, S1PR4, S1PR5, SAA2, SAMD3, SAMSN1, SAP25, SBNO2, SCGB1A1, SCGB1C1, SCGB1D1, SCGB1D4, SCIMP, SCML4, SDCBP, SECTM1, SELL, SELPLG, SEMA4A, SEMA4D, SEMG1, SEMG2, SEPTIN1, SERPINA1, SERPINA11, SERPINB1, SERPINB10, SERPINC1, SH2B2, SH2D1B, SH2D2A, SH2D3C, SH2D4B, SH3BGRL3, SH3BP1, SH3BP2, SH3TC1, SHISA5, SHISAL2A, SHKBP1, SI, SIGLEC10, SIGLEC12, SIGLEC14, SIGLEC15, SIGLEC7, SIGLEC9, SIPA1, SIRPA, SIRPB1, SIRPB2, SIRPD, SIRPG, SIT1, SKAP1, SKAP2, SLA, SLA2, SLAMF1, SLAMF6, SLAMF7, SLAMF9, SLC10A1, SLC10A2, SLC11A1, SLC12A1, SLC12A3, SLC12A6, SLC12A9, SLC13A1, SLC13A2, SLC15A3, SLC15A4, SLC16A3, SLC16A5, SLC16A6, SLC17A1, SLC17A2, SLC17A3, SLC18A1, SLC19A1, SLC22A1, SLC22A11, SLC22A12, SLC22A16, SLC22A2, SLC22A25, SLC22A4, SLC22A6, SLC22A7, SLC22A8, SLC24A4, SLC25A37, SLC25A39, SLC25A44, SLC25A47, SLC26A8, SLC2A14, SLC2A3, SLC31A2, SLC34A1, SLC43A2, SLC45A4, SLC46A2, SLC4A1, SLC4A9, SLC51A, SLC5A10, SLC5A2, SLC5A9, SLC6A18, SLC6A19, SLC6A3, SLC6A6, SLC7A7, SLC7A9, SLC9A8, SLCO1B1, SLCO4C1, SLFN12L, SLFN14, SMAP2, SMCHD1, SMIM1, SMIM24, SMR3A, SMR3B, SNAI3, SNTN, SNX10, SNX20, SOFU1, SORL1, SOX14, SP110, SP140, SPATC1, SPDYC, SPI1, SPIB, SPIC, SPINK4, SPINK8, SPN, SPNS3, SPP2, SPRR2F, SPRR4, SPTA1, SPTLC2, SQOR, SRGN, SRPK1, SSH2, ST3GAL2, ST8SIA4, STAP1, STAT4, STAT5B, STATH, STK10, STK17A, STK17B, STK4, STK40, STRADB, STX10, STX11, STX3, STXBP2, SULT1B1, SULT1C3, SUSD1, SUSD3, SYK, SYTL1, SYTL3, TAAR1, TAAR6, TAAR8, TACC3, TAGAP, TAGLN2, TALDO1, TAP1, TARM1, TAS2R16, TAS2R38, TAS2R39, TAS2R40, TAS2R60, TAT, TBC1D10C, TBC1D2, TBX21, TBXAS1, TCF7, TCHH, TCHHL1, TCIRG1, TCL1A, TCL1B, TCN1, TDRD9, TENT5C, TESC, TET2, TFAP2D, TFEB, TFF1, TFF2, TGFA, TGFB1, TGM4, TGM6, TH, THEMIS, THEMIS2, TIGD3, TIGIT, TIPE2, TKT, TLE3, TLR1, TLR10, TLR2, TLR4, TLR5, TLR6, TLR9, TM4SF20, TMC6, TMC8, TMCC3, TMEM121B, TMEM131L, TMEM140, TMEM150B, TMEM154, TMEM156, TMEM174, TMEM207, TMEM52B, TMEM71, TMEM91, TMIGD2, TMPRSS15, TNF, TNFAIP6, TNFRSF10C, TNFRSF13B, TNFRSF13C, TNFRSF17, TNFRSF18, TNFRSF1B, TNFRSF4, TNFRSF8, TNFRSF9, TNFSF10, TNFSF13B, TNFSF14, TNFSF8, TNIP1, TNIP3, TOR4A, TPK1, TPST2, TRABD, TRAF3IP3, TRAT1, TREM1, TREML1, TREML2, TREML4, TRH, TRIB1, TRIM10, TRIM21, TRIM22, TRIM25, TRIM40, TRIM48, TRIM49D1, TRIM58, TRIM64B, TRPM2, TRPM6, TRPM8, TRPV2, TRPV5, TSEN34, TSHB, TSPAN32, TSPO, TSPO2, TTC16, TTC24, TUBA4A, TUBB1, TXK, TYK2, TYMP, TYROBP, UBALD2, UBASH3A, UBE2D1, UBXN2B, UCP1, UCP2, UGT2B10, UGT2B11, UGT2B28, UMOD, UNC119, UNC13D, UNC93B1, UPB1, UPK2, UPP1, UROC1, USB1, USP15, UTS2, VASP, VAV1, VCAN, VENTX, VMP1, VNN1, VNN2, VPREB1, VPREB3, VPS9D1, VSIR, VSTM1, WDFY4, WFIKKN2, WIPF1, XCL1, XCL2, XKR3, XKR8, XPO6, YIPF1, YPEL3, ZAP70, ZBP1, ZBTB7B, ZC3H12D, ZC3HAV1, ZDHHC18, ZDHHC19, ZG16B, ZNF394, ZNF438, ZNF467, ZNF552, ZNF683, ZNF746, ZNF80, ZNF831, ZP4, ZYX
Column: 41467_2020_20087_MOESM11_ESM.xlsx-Supplementary_Data_8B-FinucaneSEG_Whole_Blood
Caption: S-LDSC. We determined that the non-coding annotations retained the bulk of the overall signals (**8**)  Supplementary Dataset 8

Genes (1929): AAK1, AASDHPPT, ABAT, ABCB9, ABCG2, ABCG4, ABHD12, ABHD14A, ABHD17A, ABHD8, ABI2, ABR, ACAP3, ACBD5, ACBD7, ACOT7, ACOT8, ACSBG1, ACSL3, ACSL6, ACTL6B, ACTR3B, ACTR6, ACYP1, ACYP2, ADAM11, ADAM22, ADAM23, ADAP1, ADARB2, ADCY1, ADCY2, ADCY8, ADCYAP1, ADCYAP1R1, ADD2, ADGRA1, ADGRB1, ADGRB2, ADGRB3, ADGRL1, ADGRL3, ADORA1, ADORA2B, AGAP1, AGAP2, AGAP3, AGBL4, AGGF1, AGPAT3, AGPAT4, AHCYL1, AIFM3, AIRE, AJAP1, AJM1, AK5, AKAIN1, AKAP11, AKAP5, AKAP6, AKTIP, ALDH5A1, ALDH6A1, ALDH7A1, ALDOC, ALK, AMER2, AMER3, AMIGO1, AMN1, AMPD2, AMPH, AMZ1, ANK2, ANKRD13B, ANKRD24, ANKRD34C, ANKRD46, ANKRD63, ANKS1B, ANO3, ANO4, ANTKMT, AP1S1, AP2B1, AP2M1, AP3B2, AP3M2, AP4S1, APBA1, APBA2, APBB1, APC, APC2, APLP1, APP, AQP4, ARF3, ARFGEF3, ARHGAP21, ARHGAP32, ARHGAP33, ARHGAP35, ARHGAP44, ARHGAP5, ARHGDIG, ARHGEF4, ARK2C, ARL3, ARL5C, ARL6, ARL6IP1, ARL8A, ARNT2, ARPP19, ARPP21, ARRB1, ASAH2B, ASF1A, ASIC1, ASIC2, ASPDH, ASPHD1, ASPNAT, ASRGL1, ASTN1, ATAT1, ATCAY, ATL1, ATMIN, ATOH7, ATP13A2, ATP1A2, ATP1A3, ATP1B1, ATP1B2, ATP2B1, ATP2B2, ATP5MJ, ATP6V0A1, ATP6V0C, ATP6V0E2, ATP6V1A, ATP6V1B2, ATP6V1C1, ATP6V1D, ATP6V1E1, ATP6V1F, ATP6V1G2, ATP6V1H, ATP8A2, ATP9A, ATPAF1, ATRNL1, ATXN10, ATXN7L3, ATXN7L3B, AZIN1, B3GALNT1, B3GALT1, B3GALT2, B3GAT1, B3GAT2, B3GNT4, B4GALNT1, B4GALNT4, B4GALT2, B4GALT6, B4GAT1, BAALC, BABAM1, BAD, BAG4, BAP1, BASP1, BBLN, BCAN, BCAS1, BCAS2, BCL11A, BCL2L2, BCL7A, BCR, BEAN1, BEGAIN, BEND5, BEND6, BHLHA9, BID, BLOC1S2, BMERB1, BORCS8, BRINP1, BRINP2, BRINP3, BRMS1L, BRSK1, BRSK2, BSCL2, BSN, BTBD10, BTBD17, BTBD2, BTBD3, BTBD9, BTRC, C11orf87, C12orf43, C12orf76, C14orf132, C18orf32, C19orf25, C19orf73, C1QL1, C1QL2, C1QL3, C1QTNF4, C1orf115, C1orf122, C1orf216, C1orf52, C20orf203, C2CD2L, C2CD4C, C2orf69, C2orf72, C2orf80, C3orf80, C4orf50, CA10, CA11, CABLES1, CABP1, CABP7, CACNA1A, CACNA1B, CACNA1E, CACNA1G, CACNA1I, CACNA2D3, CACNB3, CACNB4, CACNG2, CACNG3, CACNG4, CACNG5, CACNG7, CACNG8, CACYBP, CADM1, CADM2, CADM3, CADPS, CALHM1, CALM1, CALM2, CALM3, CALN1, CALY, CAMK1D, CAMK1G, CAMK2A, CAMK2B, CAMK2N1, CAMK2N2, CAMK4, CAMKK1, CAMKK2, CAMKMT, CAMKV, CAMSAP2, CAMTA1, CAMTA2, CARMIL2, CARMIL3, CASD1, CASKIN1, CBARP, CBLN2, CBLN4, CBX1, CBX6, CCDC106, CCDC177, CCDC184, CCDC28A, CCDC85A, CCDC85B, CCDC88A, CCDC92, CCK, CCM2, CCP110, CCSAP, CD200, CDH10, CDH18, CDH20, CDH22, CDH4, CDH8, CDH9, CDIP1, CDK14, CDK2AP1, CDK5, CDK5R1, CDK5R2, CDKN2D, CDS2, CEBPZOS, CELF3, CELF4, CELF5, CELSR2, CELSR3, CEND1, CEP15, CEP170B, CEP19, CERS1, CFAP263, CGREF1, CHCHD6, CHD5, CHL1, CHN1, CHRM1, CHRNB2, CHST1, CHST10, CIMIP5, CINP, CISD2, CIT, CKB, CKMT1B, CLASP2, CLCN3, CLCN6, CLDN10, CLDND1, CLEC2L, CLIP2, CLIP3, CLPTM1, CLSTN1, CLSTN3, CLU, CLVS1, CLVS2, CMAS, CMC2, CMIP, CMTM4, CNDP1, CNGB1, CNIH2, CNIH3, CNNM1, CNRIP1, CNTN1, CNTN2, CNTN5, CNTNAP1, CNTNAP2, CNTNAP4, CNTNAP5, COA5, COBL, COL20A1, COLGALT2, COMMD9, COPS7A, COPS9, CORO2B, CORT, COX6A1, CPE, CPEB3, CPLANE2, CPLX1, CPLX2, CPNE6, CPNE7, CPNE9, CPT1C, CRACDL, CRB1, CRB2, CREG2, CRH, CRIPT, CRMP1, CRTC1, CRYGA, CRYM, CSMD1, CSMD2, CSMD3, CSPG5, CSRNP3, CST3, CSTPP1, CTBP1, CTNNA2, CTNND2, CTXN1, CTXN2, CTXN3, CTXND1, CUX2, CXXC4, CXXC5, CYFIP2, CYP46A1, CYRIA, DAB1, DAGLA, DBNDD1, DBX2, DCHS2, DCLK1, DCLK2, DCTN1, DCTN3, DCTN6, DDA1, DDAH1, DDHD2, DDN, DEAF1, DEF8, DENND1A, DENND6B, DESI1, DGKB, DGKZ, DIPK1A, DIPK1B, DIPK1C, DIRAS1, DIRAS2, DISP2, DISP3, DLEU7, DLG2, DLG4, DLGAP1, DLGAP2, DLGAP3, DLL3, DLX1, DLX2, DMTN, DNAJB2, DNAJC18, DNAJC5, DNAJC6, DNAJC7, DNAL1, DNER, DNM1, DNM1L, DNM3, DOC2A, DOC2B, DOCK3, DOHH, DOK5, DOK6, DPF1, DPP10, DPP6, DPYSL2, DPYSL4, DPYSL5, DRD1, DRD5, DSCAM, DSCAML1, DSTYK, DTNA, DTNB, DTNBP1, DTX1, DUSP8, DYNC1I1, DYNLL1, DYNLL2, DYNLRB1, DYNLT2B, DZIP1, DZIP3, ECE2, EFNB3, EFR3B, EGR4, EHD3, EHMT2, EID2, EID2B, EIF4E, EIF4E1B, EIPR1, ELAVL2, ELAVL3, ELAVL4, ELFN2, ELMO1, ELMOD1, ELOVL2, EMID1, EMX1, ENC1, ENHO, ENKUR, ENO2, ENOPH1, ENSA, ENTPD3, ENTREP2, EPB41L1, EPB41L3, EPHA4, EPHA5, EPHX4, EPN2, EPS15, ERBB4, ERC2, ERI3, ERICH3, ERMN, ETFRF1, ETNPPL, ETV5, EVI5L, EVL, EXTL1, FABP7, FAIM2, FAM107A, FAM131A, FAM131B, FAM131C, FAM135B, FAM149A, FAM161B, FAM163B, FAM168A, FAM169A, FAM171A1, FAM171A2, FAM171B, FAM181B, FAM184A, FAM184B, FAM217B, FAM219A, FAM234B, FAM237A, FAM241B, FAM47E, FAM81A, FAM90A1, FARSA, FAXC, FBLL1, FBXL15, FBXL16, FBXL17, FBXL18, FBXL19, FBXL2, FBXO2, FBXO41, FBXO44, FBXO45, FBXW11, FBXW7, FDX2, FEZ1, FEZF2, FGF1, FGF17, FGFBP3, FIBP, FKBP1B, FKBP8, FLRT1, FMN2, FN3K, FN3KRP, FNDC10, FNDC9, FOXD4L3, FOXG1, FOXRED1, FOXRED2, FREM3, FRMD5, FRMPD2, FRRS1L, FRS3, FSD1, FSD1L, FSTL4, FSTL5, FUT9, FXYD6, FXYD7, FYN, FZD3, FZD9, GABARAPL2, GABBR1, GABBR2, GABRA1, GABRA2, GABRA4, GABRA5, GABRA6, GABRB1, GABRB2, GABRB3, GABRD, GABRG1, GABRG2, GAD1, GAD2, GALNT11, GALNT13, GALNT17, GALNT9, GALNTL6, GAP43, GAREM2, GARNL3, GAS2L1, GAS7, GCSH, GDA, GDAP1, GDAP1L1, GDF1, GDF11, GDPD1, GET1, GFAP, GIT1, GJD4, GLRA3, GLRB, GLUD1, GMFB, GNA12, GNAL, GNAO1, GNAQ, GNAZ, GNB1, GNB5, GNG13, GNG2, GNG3, GNG4, GNG7, GNL1, GNPTAB, GOLGA7, GOLGA7B, GPC5, GPHN, GPM6A, GPR12, GPR137C, GPR150, GPR151, GPR158, GPR162, GPR19, GPR22, GPR26, GPR27, GPR37, GPR37L1, GPR45, GPR52, GPR6, GPR61, GPR62, GPR75, GPR83, GPR85, GPRC5B, GPRIN1, GRAMD1C, GRIA1, GRIA2, GRIA4, GRID1, GRIK1, GRIK2, GRIK4, GRIN1, GRIN2A, GRIN2B, GRIN2C, GRIN2D, GRIN3A, GRM1, GRM2, GRM3, GRM4, GRM5, GRM7, GRM8, GSG1L, GSG1L2, GSK3A, GSK3B, GSX1, GUCY1B1, GUK1, H2AZ2, HABP4, HACD3, HACE1, HAGHL, HAP1, HAPLN2, HAPLN4, HARS1, HCN1, HCN2, HCRTR2, HDAC11, HDAC5, HDDC2, HDGFL3, HDHD2, HECW1, HEPACAM, HES5, HES6, HHIPL1, HIGD1A, HIPK2, HMGCLL1, HMX1, HOMER1, HPCA, HPCAL1, HPCAL4, HRAS, HRH3, HRK, HS3ST2, HS3ST4, HS3ST5, HS6ST3, HSBP1, HSD11B1L, HSPBP1, HTR1A, HTR1E, HTR2A, HTR3B, HTR5A, HTR6, ICA1L, ICAM5, IDNK, IFI27L2, IFNA21, IFNW1, IGDCC3, IGFL4, IGIP, IGLON5, IGSF21, IGSF8, IL17D, IMMP1L, INA, INIP, INPP4A, INPP5F, INSM2, INSYN1, INSYN2A, IP6K1, IQCE, IQSEC1, IQSEC3, IRGQ, ISCA1, ISLR2, ITFG1, ITM2C, ITPK1, ITPKA, JAKMIP1, JAKMIP2, JAKMIP3, JPH3, JPH4, KALRN, KATNB1, KBTBD11, KBTBD6, KCNA1, KCNA2, KCNA6, KCNAB2, KCNAB3, KCNB1, KCNB2, KCNC1, KCNC2, KCNC4, KCND2, KCND3, KCNF1, KCNG2, KCNG3, KCNG4, KCNH1, KCNH3, KCNH4, KCNH5, KCNIP1, KCNIP3, KCNIP4, KCNJ10, KCNJ3, KCNJ4, KCNJ6, KCNJ9, KCNK1, KCNK10, KCNK4, KCNK9, KCNMB2, KCNMB4, KCNN1, KCNQ2, KCNQ3, KCNQ5, KCNS1, KCNS2, KCNT1, KCNV1, KCTD1, KCTD13, KCTD16, KCTD17, KCTD2, KCTD4, KCTD6, KCTD8, KHDC1, KHDC3L, KHDRBS2, KIAA0319, KIAA0408, KIAA0513, KIAA0930, KIAA1191, KIAA1549, KIAA1549L, KIF1A, KIF1B, KIF21A, KIF21B, KIF26B, KIF3A, KIF3B, KIF3C, KIF5A, KIF5C, KIFAP3, KIFC2, KIRREL3, KISS1R, KLC1, KLC2, KLF16, KLHDC3, KLHL1, KLHL2, KLHL22, KLHL32, KLRC2, KLRC3, KNDC1, KRT222, LAMP5, LANCL1, LANCL2, LARS2, LCMT1, LCN15, LGALS16, LGI1, LGI3, LHFPL3, LHFPL4, LHFPL5, LHX2, LIMK1, LIN52, LIN7B, LINGO1, LIX1, LLGL1, LMBRD2, LMO3, LMO4, LMTK2, LMTK3, LRFN1, LRFN2, LRFN5, LRP11, LRP1B, LRP3, LRP4, LRRC3B, LRRC4, LRRC4B, LRRC4C, LRRC53, LRRC55, LRRC7, LRRC8B, LRRN1, LRRN2, LRRTM1, LRRTM2, LRRTM3, LRRTM4, LRTM2, LSAMP, LUZP2, LY6H, LYNX1, LYPD1, LYPD6, LYRM7, LYRM9, LYSMD2, LZTS1, LZTS3, MACIR, MADD, MAG, MAGI2, MANEAL, MAP1A, MAP1B, MAP1LC3A, MAP2, MAP2K1, MAP2K4, MAP3K10, MAP3K13, MAP3K9, MAP6, MAP6D1, MAP7, MAP9, MAPK1, MAPK10, MAPK11, MAPK3, MAPK4, MAPK8IP1, MAPK8IP2, MAPK8IP3, MAPK9, MAPRE2, MAPRE3, MAPT, MARCKSL1, MARK1, MARK4, MAS1, MAST1, MAST3, MATK, MATR3, MBD3, MBLAC1, MBLAC2, MBP, MC4R, MCF2L2, MCHR1, MCHR2, MCUR1, MDGA2, MEAF6, MED12L, MED29, MED9, MEF2C, MEGF10, MEGF11, MEGF8, MEIS3, MEPE, METRN, METTL26, MGAT3, MGAT5B, MICU3, MKKS, MLC1, MLF2, MLLT11, MLST8, MMD, MMD2, MMP16, MMP17, MMP24, MOAP1, MOBP, MOCS2, MOG, MON1A, MORN4, MPND, MPP2, MPPED1, MRAS, MRFAP1, MRFAP1L1, MRO, MRPL28, MRPL41, MT3, MTA3, MTCL3, MTMR7, MTMR9, MTSS2, MTURN, MVB12B, MYH15, MYO10, MYO16, MYO5A, MYPOP, MYRIP, MYT1, MYT1L, MZT1, MZT2A, MZT2B, NAA38, NABP2, NACAD, NACC1, NACC2, NAGPA, NALCN, NALF1, NANOS3, NAP1L5, NAPB, NAPEPLD, NAPG, NAT14, NAT16, NAV3, NBEA, NCALD, NCAM1, NCAM2, NCAN, NCDN, NCEH1, NCKIPSD, NCS1, NDFIP1, NDFIP2, NDRG2, NDRG3, NDRG4, NDST3, NDUFA5, NDUFAF4, NDUFAF8, NDUFB8, NECAB1, NECAB2, NECAP1, NEDD8, NEFM, NELFB, NELL1, NELL2, NETO1, NETO2, NEURL1, NEUROD1, NEUROD2, NEUROD6, NF2, NGB, NGEF, NGRN, NHLH1, NICOL1, NIM1K, NIPA1, NIPAL3, NKAIN2, NKAIN3, NKAIN4, NKIRAS1, NKX2-2, NKX6-2, NLGN1, NLK, NLRP1, NME9, NMNAT2, NOL4, NOS1AP, NOVA1, NOVA2, NOX3, NPAS1, NPAS3, NPM2, NPTX1, NPTXR, NR2E1, NRCAM, NREP, NRG3, NRGN, NRIP3, NRN1, NRSN1, NRSN2, NRXN1, NRXN2, NSF, NSG2, NSMF, NT5M, NTM, NTN3, NTNG1, NTNG2, NTPCR, NTRK2, NTSR2, NUDCD3, NUDT14, NUDT3, NUTF2, NWD1, NXPH1, NXPH2, NYAP1, OAZ2, OC90, OCIAD1, OLA1, OLFM1, OLFM2, OLFM3, OLIG1, OLIG2, OMG, OPALIN, OPCML, OPRD1, OPRK1, OPRL1, OR13J1, OR14I1, OR1F1, OR2L13, OR2M4, OSBPL1A, OSTN, OTUB1, OTUD7A, OXR1, P2RY12, P4HTM, PAAF1, PACC1, PACS2, PACSIN1, PAFAH1B3, PAIP2B, PAK1, PAK5, PALM, PANX2, PAQR4, PAQR6, PAQR8, PARD6A, PAX6, PCDH10, PCDH15, PCDH8, PCDH9, PCLO, PCMT1, PCNX2, PCSK1, PDE1B, PDE2A, PDE4A, PDE6B, PDE6H, PDP1, PDPK1, PDXK, PDXP, PDYN, PDZD7, PEA15, PELI3, PET117, PEX10, PEX11B, PEX26, PEX5L, PFDN1, PFDN2, PFDN4, PFDN6, PFN2, PGAP4, PGBD5, PGM2L1, PHACTR1, PHACTR3, PHF24, PHLPP1, PHYHIP, PHYHIPL, PI4KA, PIANP, PIGX, PIK3R2, PIN1, PINK1, PIP4K2A, PITHD1, PITPNA, PITPNC1, PITPNM1, PITPNM3, PJA2, PKNOX2, PKP4, PLCB1, PLCH1, PLEKHB1, PLEKHB2, PLEKHM2, PLPP4, PLPPR1, PLPPR2, PLPPR3, PLPPR4, PLPPR5, PMP2, PMVK, PNMA1, PNMA2, PNMA8A, PNMA8B, PNPLA8, PODXL2, POLR2K, POLR3F, POLR3H, PON2, POU3F2, POU3F3, POU6F1, POU6F2, PPFIA2, PPFIA3, PPFIA4, PPM1H, PPME1, PPP1R16B, PPP1R1B, PPP1R26, PPP1R9B, PPP2CA, PPP2CB, PPP2R1A, PPP2R2B, PPP2R2C, PPP2R5B, PPP2R5C, PPP3CA, PPP3CB, PPP3R1, PPP4R4, PRB2, PRDM12, PREPL, PRKACB, PRKAR1B, PRKCA, PRKCB, PRKCE, PRKCG, PRKCZ, PRMT8, PRNP, PROKR2, PRR18, PRR36, PRR7, PRRT1, PRRT2, PRRT3, PRSS35, PRTFDC1, PRXL2B, PSAT1, PSD, PSD2, PSD3, PSME3IP1, PSRC1, PSTK, PTER, PTH2R, PTN, PTPA, PTPN4, PTPN5, PTPRA, PTPRD, PTPRN, PTPRN2, PTPRO, PTPRR, PTPRT, PTPRZ1, PTS, PURG, PVALB, PYCR3, QDPR, QKI, QTMAN, R3HDM1, RAB11FIP3, RAB11FIP4, RAB15, RAB22A, RAB26, RAB3A, RAB3C, RAB3IP, RAB40B, RAB4B, RAB5A, RAB6A, RAB6B, RABL6, RAC3, RALYL, RANBP3L, RAP1GAP2, RAP1GDS1, RAP2A, RAPGEF2, RAPGEF4, RASGEF1A, RASGRF1, RASGRF2, RASL10A, RB1CC1, RBFOX1, RBFOX3, RBX1, RCOR2, RCVRN, REEP2, REEP5, RELL2, REPS1, RESP18, RETREG2, REX1BD, RFK, RFPL2, RFTN2, RGR, RGS11, RGS12, RGS20, RGS4, RGS7, RGS7BP, RHBDD2, RHBDL1, RHBDL3, RIMBP2, RIMKLA, RIMS1, RIMS2, RIMS3, RIMS4, RIPPLY2, RIT2, RLBP1, RLIG1, RMDN3, RNF11, RNF112, RNF141, RNF157, RNF175, RNF182, RNF187, RNF208, RNF220, RNF41, RNFT2, RNPS1, ROBO2, ROGDI, ROM1, RORB, RPH3A, RPRD1A, RPRML, RPS6KL1, RTN1, RTN3, RTN4, RTN4R, RTN4RL1, RTN4RL2, RTP1, RTP5, RUFY2, RUFY3, RUNDC3A, RUNDC3B, RXFP1, RYR3, SALL2, SALL3, SAMD12, SAMD14, SANBR, SAP18, SAPCD2, SARAF, SATB1, SBF1, SBK1, SCAF1, SCAI, SCAMP1, SCAMP5, SCD5, SCG3, SCG5, SCHIP1, SCN1A, SCN2A, SCN2B, SCN3A, SCN3B, SCN8A, SCOC, SCRG1, SCRN1, SCRN3, SCRT2, SDC3, SDHAF4, SEC14L5, SEC61A2, SEC62, SELENOT, SELENOW, SEMA4F, SEMA5B, SEMA6B, SEPTIN3, SEPTIN4, SEPTIN5, SEPTIN7, SEPTIN8, SERGEF, SERINC1, SERP2, SERPINI1, SEZ6, SEZ6L, SEZ6L2, SFXN5, SGIP1, SGSM1, SGSM2, SGTB, SH2D5, SH3GL2, SH3GL3, SH3GLB2, SHANK1, SHANK2, SHC3, SHF, SHISA6, SHISA7, SHISA9, SHISAL1, SHTN1, SIAH3, SIPA1L1, SIRPA, SKA2, SKP1, SLAIN1, SLC12A5, SLC15A2, SLC15A5, SLC16A14, SLC17A6, SLC17A7, SLC18B1, SLC1A2, SLC1A3, SLC1A4, SLC22A17, SLC24A2, SLC25A18, SLC25A22, SLC25A23, SLC29A4, SLC2A13, SLC2A6, SLC30A3, SLC30A9, SLC32A1, SLC35B4, SLC35F1, SLC35F3, SLC39A10, SLC39A12, SLC41A3, SLC45A1, SLC48A1, SLC4A10, SLC4A4, SLC5A11, SLC68A1, SLC6A1, SLC6A11, SLC6A12, SLC6A15, SLC6A17, SLC6A7, SLC7A11, SLC7A14, SLC8A2, SLC9B2, SLCO1A2, SLCO1C1, SLIT1, SLITRK1, SLITRK5, SMARCD3, SMIM13, SMIM17, SMIM18, SMIM29, SMIM43, SMIM8, SMOX, SNAP25, SNAP47, SNAP91, SNCA, SNCB, SNCG, SNN, SNPH, SNRNP25, SNRNP27, SNRPN, SNTG1, SNU13, SNURF, SNX10, SNX27, SNX32, SOBP, SOD1, SOHLH1, SORCS2, SORCS3, SOWAHA, SOX1, SOX11, SOX2, SOX8, SOX9, SP9, SPAST, SPATA2, SPHK2, SPIN1, SPINK9, SPOCK2, SPOCK3, SPRN, SPRYD3, SPRYD7, SPTAN1, SPTBN2, SPTBN4, SPX, SRARP, SREBF2, SRGAP3, SRI, SRP9, SRPK2, SRRM3, SRRM4, SSBP3, SSBP4, SSTR1, SSTR2, SSTR4, ST18, ST6GALNAC5, ST6GALNAC6, ST8SIA1, ST8SIA3, ST8SIA5, STAU2, STK32C, STMN1, STMN2, STMN3, STMN4, STOML1, STON2, STOX1, STOX2, STUB1, STUM, STX1A, STX1B, STXBP1, STXBP5L, STXBP6, SUB1, SULT4A1, SUMO3, SUSD4, SV2A, SV2B, SVOP, SYBU, SYN3, SYNDIG1, SYNGAP1, SYNGR1, SYNGR3, SYNJ1, SYNPR, SYT1, SYT11, SYT12, SYT13, SYT17, SYT2, SYT3, SYT4, SYT5, SYT6, SYT7, SYT9, SYTL2, TAC3, TAF13, TAFA1, TAFA2, TAFA5, TAGLN3, TAOK3, TATDN3, TBC1D13, TBC1D24, TBC1D30, TBCB, TBKBP1, TBR1, TCAF1, TCEA2, TECPR2, TECTA, TEF, TERF2, TERF2IP, TESPA1, TFAP2E, TFPT, THAP10, THEMIS, THRA, THY1, TIAM2, TLE5, TM2D3, TM6SF1, TMA7, TMCC2, TMEFF1, TMEFF2, TMEM108, TMEM121, TMEM121B, TMEM130, TMEM132A, TMEM132B, TMEM132D, TMEM132E, TMEM144, TMEM145, TMEM14A, TMEM151A, TMEM151B, TMEM160, TMEM163, TMEM169, TMEM17, TMEM170B, TMEM178A, TMEM178B, TMEM179, TMEM183A, TMEM184B, TMEM196, TMEM198, TMEM200C, TMEM221, TMEM229A, TMEM229B, TMEM235, TMEM240, TMEM25, TMEM268, TMEM271, TMEM278, TMEM59L, TMEM65, TMEM74, TMEM9, TMEM94, TMIE, TMOD2, TNIK, TNK2, TNPO2, TNR, TOLLIP, TOMM20, TP53BP2, TP53INP2, TPD52, TPPP, TPRG1L, TRAF3, TRAM1L1, TRAPPC6B, TRHDE, TRIM2, TRIM23, TRIM37, TRIM41, TRIM46, TRIM67, TRIM9, TRPM2, TRPM3, TSC22D4, TSLIG3C, TSPAN5, TSPOAP1, TSPYL1, TSPYL4, TTBK1, TTC1, TTC19, TTC3, TTC7B, TTC9B, TTYH1, TTYH2, TTYH3, TUB, TUBA1A, TUBA1B, TUBB2A, TUBB2B, TUBB3, TUBB4A, TUBG2, TULP4, TUSC2, TVP23A, TXNL4A, TYRO3, UBAP1L, UBE2K, UBE2M, UBE2QL1, UBE2V2, UBL3, UBL7, UBQLN4, UCHL1, UCN, ULK2, UNC13A, UNC13C, UNC5A, UNC5D, UNC79, UNC80, UROS, USE1, USF2, USP46, VAMP2, VAT1L, VAX1, VGF, VPS26B, VPS37D, VPS41, VPS53, VPS9D1, VSNL1, VSTM2A, VSTM2B, VSTM2L, VSTM5, VSX1, VTI1B, VWA5B2, VWC2L, VXN, WASF1, WASF3, WBP2, WDR17, WDR47, WDR7, WDR83, WIF1, WIPF2, WNT1, WNT10B, WNT7A, WSB2, WSCD1, WWC1, WWOX, XTBD1, YJEFN3, YPEL4, YWHAB, YWHAE, YWHAG, YWHAH, YWHAZ, ZBED11, ZBTB18, ZBTB7A, ZBTB8B, ZC3H7B, ZCCHC17, ZDHHC14, ZDHHC22, ZER1, ZFP1, ZFR, ZFR2, ZFYVE28, ZIC1, ZIC2, ZIC4, ZIC5, ZMAT2, ZMAT4, ZNF184, ZNF25, ZNF285, ZNF358, ZNF365, ZNF382, ZNF428, ZNF771, ZNF804A, ZNF853, ZNF883, ZNRF3, ZSWIM9
Column: 41467_2020_20087_MOESM11_ESM.xlsx-Supplementary_Data_8B-FinucaneSEG_Brain_Anterior_cingulate_cortex_BA24
Caption: S-LDSC. We determined that the non-coding annotations retained the bulk of the overall signals (**8**)  Supplementary Dataset 8

Paper: PMC7721881 (part 56 of 81)
